Paper: PMC8572293
Gene lists read by software from the paper's tables and supplementary files (Rummagene). Names were converted to human gene symbols, whatever the organism studied; row order is not kept.

Column: 40744_2021_Article_385.nxml--Cytokines
Caption: Cytokines (IL-1β, IL-**2**)  The expression of cytokines in the plasma of sJIA children (mean ± SD; pg/ml)IL-6IL-5IFN-αIL-2IL-10IFN-γIL-8IL-17IL-1βIL-4TNF-α
Genes (7): IL10 IL17A IL1B IL2 IL4 IL5 IL6
